Paper: PMC10232751
Source: Rummagene, which extracts columns of genes from supplementary tables. Genes are given as human symbols even where the study used another organism, and not in the table's order.

Column: Table_5.XLSX-Sheet1-Gene_symbol
Caption: Click here for additional data file
Genes (38): RARA, ERG, GSDMD, SIX5, ATF3, GSDMA, GATA1, GSDME, NLRP3, FOS, CASP1, KLF4, FOXM1, MYB, USF2, TWIST1, YBX1, TEAD4, SNAI2, STAT2, GSDMC, MAF, TAL1, NFATC1, HIC1, NFYA, ELK3, PYCARD, STAT6, MYC, FLI1, STAT1, TP53, RUNX1, GSDMB, JUN, NFE2L2, NR2F2

Column: Table_3.XLSX-Sheet1-Table2_differentially_expressed_TFs_in_at_least_two_models_SCI_models
Caption: up-regulated TFs in TFs—NLRP3/PRGs networks and each TF regulates at least two of NLRP3/PRGs (**Supplementary Table 3**)  Click here for additional data file
Genes (175): ZBTB42, RUNX3, SOX6, HLX, E2F2, ELF3, SNAI1, ERG, BNC2, IRF5, RARG, HOPX, SNAI2, ID3, STAT1, NFYA, BATF3, NFE2L2, YBX2, CEBPA, TFEC, CEBPB, MAFF, IRF7, HNF1B, PRDM1, IRF4, FOXC1, SREBF1, ZNF217, TWIST1, NFATC1, ELF1, PLEK, ZIC4, ZIC2, PRDM6, SPIC, E2F8, AFF1, TGIF1, SOX7, HMGB2, SPIB, SP110, SMAD4, SP5, NFE2, CUX1, PAX6, SPI1, ETV6, DDIT3, SIX5, REST, TEAD2, TWIST2, PAX3, KLF2, HIC1, FLI1, STAT2, ID1, NR1H3, TEAD1, SMAD6, JUNB, ATF3, MEOX1, EGR3, BCL6B, TP53, IRF9, YBX1, ARID5A, NR4A3, FOXD2, JUN, TEAD4, USF2, GATA6, ZFP36L1, KLF5, CREB3L1, FOXD1, RARA, ATOH8, STAT6, KLF4, PLSCR1, AHR, MAFB, HMGA1, ATF1, EOMES, RUNX1, TCF7L2, NFATC4, ELF4, FOS, YBX3, TBX15, IKZF1, TSC22D4, CENPA, TBX18, FOXC2, DLX4, LHX6, NFKB2, MSC, SMAD3, IRF1, TBX3, KLF11, SOX4, ETS1, POU2F2, FOSL2, LYL1, AKNA, MIS18BP1, MEF2C, RFX2, HHEX, TBX1, TBX2, MYB, RELB, AEBP2, ELK3, MLXIPL, OSR2, RREB1, MEOX2, SIX1, FOXD3, PARP12, PRRX1, REL, TAL1, ZFP36L2, MYBL2, EGR2, TFCP2L1, E2F7, MYOG, PRRX2, BATF2, FOXM1, ZNF616, CEBPD, RUNX2, SP8, NR2F2, EGR1, TEAD3, FOXS1, KLF10, CEBPE, TBX6, IRF8, LYAR, ZIC5, MYC, MAF, OSR1, FOSL1, GATA1, SP140, KLF6, BATF, GLIS3, TSHZ1, GFI1

Column: Table_3.XLSX-Sheet1-Unnamed_1
Caption: up-regulated TFs in TFs—NLRP3/PRGs networks and each TF regulates at least two of NLRP3/PRGs (**Supplementary Table 3**)  Click here for additional data file
Genes (99): ZNF536, NR3C2, SMARCA1, ZFHX4, TFAP2B, SHOX2, MYT1L, MEIS2, CSRNP3, TOX3, CREBRF, NPAS1, NRL, LHX9, LHX5, NEUROD4, MTA3, SCRT1, PURG, SMAD9, DACH1, ISL1, PURA, VSX2, POU4F2, DMRTA1, LHX3, THRB, NCOA1, TOX, TLX3, EGR4, NEUROD2, ESRRB, HOXB8, BCL11B, PAX2, POU4F1, ZNF831, CLOCK, ZMAT3, NKX2-8, LBX1, NR1D2, LHX1, CAMTA1, DMRT3, NHLH2, UNCX, DZIP1, PRDM2, HMX3, ZNF423, L3MBTL1, NFATC2, NPAS4, NKRF, ZBTB11, CSDC2, TRPS1, GBX1, ZBTB20, PGR, ZNF711, HOXD9, ZNF23, EBF3, AR, WT1, EBF2, ESRRG, RORB, BCL11A, MAFA, MYT1, TOX2, NHLH1, SIX4, L3MBTL4, HES5, PAX8, SATB1, NEUROD6, HOXC10, DMBX1, KLF12, BARX2, MNX1, SPDEF, HOXB6, PBX3, HOXA7, EVX1, SREBF2, DBP, HOXD1, ZNF354C, PAX5, EBF1

Column: Table_2.XLSX-Sheet1-Table_S1_PRGs
Caption: Finally, we obtained 175 up-regulated (Figure 3A) and 99 down-regulated TFs (Figure 3B and **Supplementary Table 2**)  Click here for additional data file
Genes (33): CASP3, TNF, PRKACA, CASP8, NOD2, CASP4, NLRP3, GSDMA, NLRP6, GSDMC, IL18, CASP1, PJVK, NOD1, GPX4, CASP5, GSDME, GSDMB, SCAF11, IL6, AIM2, NLRP2, CASP6, NLRC4, PLCG1, GSDMD, NLRP1, TIRAP, CASP9, IL1B, ELANE, NLRP7, PYCARD
